Paper: PMC6589702
Gene lists read by software from the paper's tables and supplementary files (Rummagene). Names were converted to human gene symbols, whatever the organism studied; row order is not kept.

Column: mbc-30-607.nxml--FBXL
Caption: primary HUVECs. The targets comprise members of all three different classes of F-box proteins (**Table 1**)  F-box proteins included in the screen, with esiRNA targeted F-box proteins grouped into three protein families: F-box and leucine-rich repeat (FBXL), F-box only (FBXO), and F-box and WD40 domain (FBXW)BTRCFBXW2FBXW4FBXW5FBXW7FBXW8FBXW10AC005838.2FBXW11
Genes (18): FBXL12, FBXL13, FBXL14, FBXL16, FBXL17, FBXL18, FBXL19, FBXL2, FBXL20, FBXL22, FBXL3, FBXL4, FBXL5, FBXL6, FBXL7, KDM2A, KDM2B, SKP2

Column: mbc-30-607.nxml--FBXO
Genes (19): CCNF, FBH1, FBXO10, FBXO11, FBXO15, FBXO16, FBXO17, FBXO2, FBXO21, FBXO22, FBXO24, FBXO3, FBXO4, FBXO5, FBXO6, FBXO7, FBXO8, FBXO9, LMO7

Column: mbc-30-607.nxml--FBXW
Genes (15): FBXO27, FBXO28, FBXO30, FBXO32, FBXO33, FBXO34, FBXO36, FBXO38, FBXO39, FBXO41, FBXO42, FBXO43, FBXO44, FBXO45, FBXO46

Column: mbc-30-607.nxml--Unnamed_3
Genes (8): BTRC, FBXW10, FBXW11, FBXW2, FBXW4, FBXW5, FBXW7, FBXW8
